Paper: PMC9972482
Gene lists read by software from the paper's tables and supplementary files (Rummagene). Names were converted to human gene symbols, whatever the organism studied; row order is not kept.

Column: v1.xml-Table_1-gene_namea
Genes (8): SQSTM1, PIK3C3, BECN1, SRXN1, CX3CR1, TXNRD1, TNFRSF1A, NLRP3
